Source: Rummagene, which extracts columns of genes from supplementary tables. Genes are given as human symbols even where the study used another organism, and not in the table's order.

Genes (26): BRCA1, BRCA2, BRIP1, CENPX, ERCC4, FAAP100, FAAP20, FAAP24, FAN1, FANCA, FANCB, FANCC, FANCD2, FANCE, FANCF, FANCG, FANCI, FANCL, FANCM, MAD2L2, PALB2, RAD51, RAD51C, SLX4, UBE2T, XRCC2
Column: elife-30490.nxml--Gene_name
Caption: have exhaustively looked for the presence of variants in a list of FA genes (**Table 4**)  Compilation of Whole-Exome-Sequencing data for the genes of the FANC pathway, excluding all the genes except FANCM as potentially harboring a causative variantPOI 1BRCA2BRIP1PALB2RAD51CSLX4ERCC4RAD51BRCA1UBE2TXRCC2MAD2L2C17orf70C19orf40C1orf86APITD1STRA13mean

Genes (14): BRCA1, BRCA2, BRIP1, ERCC4, FAAP100, FAAP20, FAAP24, MAD2L2, PALB2, RAD51, RAD51C, SLX4, UBE2T, XRCC2
Column: elife-30490.nxml--Alias

Paper: PMC5764568
